Paper: PMC12855732
Source: Rummagene, which extracts columns of genes from supplementary tables. Genes are given as human symbols even where the study used another organism, and not in the table's order.

Column: sj-docx-1-tam-10.1177_17588359251409007.docx-0-Locus
Genes (10): ATM, CHEK2, EGFR, KIT, KRAS, NRAS, PIK3CA, PTEN, STK11, TP53

Column: sj-docx-2-tam-10.1177_17588359251409007.docx-0-Locus
Genes (11): APC, ATM, BRAF, CHEK2, EGFR, KRAS, PTEN, RET, SMARCA4, STK11, TP53
